Paper: PMC12797591
Gene lists read by software from the paper's tables and supplementary files (Rummagene). Names were converted to human gene symbols, whatever the organism studied; row order is not kept.

Column: 12974_2025_3645_MOESM2_ESM.docx-1-Gene_symbol
Genes (7): CDKN2A, GAPDH, GBP2, IFI27, IFNG, IRF1, VSIG2
